Paper: PMC10562255
Gene lists read by software from the paper's tables and supplementary files (Rummagene). Names were converted to human gene symbols, whatever the organism studied; row order is not kept.

Column: 41588_2023_1504_MOESM4_ESM.xlsx-A3B_and_control_AP-MS_data-Unnamed_0
Caption: Supporting datasets including sequence information. Layer 1—proteomic data from A3B and control AP–MS experiments. Layer 2—NTS and TS mutations in >16-fold overexpressed gene groups. Layer 3—sequences of oligonucleotides
Genes (2117): AAMP AAR2 AARS1 AARS2 AARSD1 AASDHPPT ABCD3 ABCE1 ABCF1 ABCF2 ABCF3 ABHD10 ABHD14B ABI1 ABRAXAS2 ACAA2 ACACA ACACB ACAD11 ACADM ACAT1 ACAT2 ACBD3 ACIN1 ACLY ACO1 ACO2 ACOT7 ACOT8 ACP1 ACSL3 ACTA2 ACTB ACTG1 ACTL6A ACTN1 ACTN4 ACTR10 ACTR1A ACTR1B ACTR2 ACTR3B ADAR ADD1 ADD3 ADH5 ADISSP ADRM1 ADSL ADSS2 AFDN AFG3L2 AGK AGL AGPS AHCY AHNAK AHSA1 AIF1L AIFM1 AIMP1 AIMP2 AIP AK1 AK2 AKAP1 AKAP12 AKAP8 AKAP8L AKR1A1 AKR1B1 ALDH16A1 ALDH18A1 ALDH1B1 ALDH1L2 ALDH2 ALDH3A2 ALDH7A1 ALDH9A1 ALDOA ALDOC ALKBH5 ALYREF AMBP AMBRA1 AMD1 AMOT ANAPC1 ANKHD1 ANKRD26 ANP32A ANP32B ANP32E ANXA11 ANXA2 ANXA5 ANXA6 ANXA7 AP1B1 AP1G1 AP1M1 AP1S1 AP2A1 AP2B1 AP2M1 AP3B1 AP3D1 AP3M1 APEX1 API5 APIP APMAP APOBEC3A APOBEC3B APOBEC3H APOL6 APPL1 APRT AQR ARCN1 ARF1 ARF4 ARF5 ARFGEF2 ARFIP1 ARHGAP9 ARHGDIA ARHGEF2 ARHGEF6 ARIH1 ARL6IP5 ARMC6 ARPC2 ARPC4 ARPC5L ARPP19 ASF1B ASNS ATAD1 ATAD3A ATAD3B ATG3 ATG4C ATIC ATP12A ATP1A1 ATP1A3 ATP1B3 ATP2A1 ATP2A2 ATP5F1A ATP5F1B ATP5F1C ATP5F1D ATP5ME ATP5MF ATP5MG ATP5PB ATP5PD ATP5PF ATP5PO ATP6V1A ATP6V1B1 ATP6V1B2 ATP6V1F ATP6V1H ATXN2 ATXN2L AUP1 AURKAIP1 BABAM1 BAG2 BAG4 BAG6 BAIAP2L1 BANF1 BASP1 BCAP31 BCAS2 BCCIP BCKDHA BCLAF1 BICD2 BIRC6 BLMH BLVRA BLVRB BOD1L1 BOLA2 BOP1 BPNT1 BRAP BRD2 BRD4 BRIX1 BRK1 BSG BTF3 BUB3 BZW2 C11orf98 C1QBP C1orf35 C8orf33 CACYBP CAD CALD1 CALM1 CALR CALU CAMK2D CAMK2G CAND1 CANX CAP1 CAPRIN1 CAPZA1 CAPZA2 CAPZB CARM1 CARS1 CASC3 CAT CBFB CBR1 CBS CBX1 CBX3 CCAR1 CCAR2 CCDC117 CCDC124 CCDC47 CCDC59 CCDC6 CCDC8 CCDC85C CCDC86 CCDC9 CCNK CCNT1 CCP110 CCT2 CCT3 CCT4 CCT5 CCT6A CCT6B CCT7 CCT8 CD2BP2 CDC123 CDC20 CDC37 CDC40 CDC42 CDC42EP1 CDC5L CDC73 CDIPT CDK1 CDK11A CDK4 CDK5 CDK9 CDKN2A CDKN2AIP CDS2 CDSN CDV3 CENPH CEP131 CEP170 CEP43 CEP97 CEPT1 CFAP20 CFL1 CFL2 CHAF1B CHCHD2 CHCHD3 CHCHD4 CHD3 CHD4 CHERP CHID1 CHLSN CHMP5 CHORDC1 CHP1 CIAO2B CIAPIN1 CIP2A CIRBP CISD1 CKAP2 CKAP4 CKAP5 CKB CKMT1A CLASP2 CLGN CLIC1 CLIC4 CLINT1 CLIP1 CLNS1A CLPB CLPP CLTA CLTB CLTC CLUH CMPK1 CMTR1 CNIH4 CNN3 CNOT1 CNOT2 CNOT3 CNOT9 CNP CNPY2 COIL COL4A2 COLGALT1 COMMD9 COMT COPA COPB1 COPB2 COPE COPG1 COPS2 COPS3 COPS4 COPS5 COPS8 COPZ1 CORO1B CORO1C COX4I1 COX5B COX7A2 COXFA4 CPA4 CPNE1 CPNE3 CPOX CPSF1 CPSF2 CPSF3 CPSF6 CPSF7 CPT1A CPVL CRK CRKL CRNKL1 CS CSDE1 CSE1L CSK CSNK1E CSNK2A1 CSNK2B CSTF1 CSTF2 CSTF2T CSTF3 CTBP2 CTNND1 CTPS1 CTSB CTTN CUL1 CUL2 CUL4A CUL4B CUL5 CWC15 CWF19L1 CYB5B CYB5R3 CYC1 CYCS CYFIP1 CYFIP2 CYRIB DAP3 DARS1 DARS2 DAZAP1 DBI DBN1 DBNL DBT DCAF13 DCAF7 DCP1A DCTN1 DCTN2 DCTN3 DCTN4 DCTPP1 DCXR DDA1 DDB1 DDI2 DDOST DDX1 DDX17 DDX19A DDX20 DDX21 DDX23 DDX27 DDX28 DDX39A DDX39B DDX3X DDX3Y DDX41 DDX42 DDX46 DDX49 DDX5 DDX50 DDX54 DDX56 DDX6 DEK DENR DERA DERL2 DES DFFA DHCR7 DHFR DHRS7B DHX16 DHX29 DHX30 DHX36 DHX38 DHX57 DHX9 DIABLO DIAPH1 DIS3 DKC1 DLAT DLD DLST DMBT1 DNAJA1 DNAJA2 DNAJA3 DNAJB1 DNAJB11 DNAJB12 DNAJB2 DNAJB6 DNAJC10 DNAJC11 DNAJC2 DNAJC7 DNAJC8 DNAJC9 DNM1 DNM1L DNM2 DNMT1 DNPH1 DOCK7 DOP1B DPF2 DPM1 DPYSL5 DRC9 DRG1 DTYMK DUOXA2 DUSP3 DUSP9 DUT DYNC1H1 DYNC1I2 DYNC1LI1 DYNLL1 DYNLRB1 DYNLT1 DYRK1A EBNA1BP2 ECH1 ECHS1 ECI2 ECPAS EDC3 EDC4 EEA1 EEF1A1 EEF1A2 EEF1B2 EEF1D EEF1E1 EEF1G EEF2 EEFSEC EFHD1 EFHD2 EFTUD2 EIF1AX EIF1B EIF2AK2 EIF2B1 EIF2B5 EIF2S1 EIF2S2 EIF2S3B EIF3A EIF3B EIF3C EIF3D EIF3E EIF3F EIF3G EIF3H EIF3I EIF3K EIF3L EIF3M EIF4A1 EIF4A2 EIF4A3 EIF4B EIF4E EIF4ENIF1 EIF4G1 EIF4G2 EIF4H EIF5 EIF5A EIF5B EIF6 ELAC2 ELAVL1 ELAVL2 ELOB ELOC ELP1 ELP2 ELP4 EMD EMG1 EML4 ENAH ENO1 ENSA ENTPD1 EPB41 EPB41L2 EPB41L3 EPRS1 EPS15 EPS15L1 ERAL1 ERC1 ERH ERLIN1 ERLIN2 ERP29 ERP44 ESD ESYT1 ESYT2 ETF1 ETFA ETFB EWSR1 EXOC1 EXOSC1 EXOSC10 EXOSC2 EXOSC3 EXOSC4 EXOSC5 EXOSC6 EXOSC7 EXOSC8 EXOSC9 EZR FAF2 FAIM FAM120A FAM162A FANCI FAR1 FARSA FARSB FASN FASTKD2 FASTKD5 FAU FBL FDFT1 FEN1 FH FIGNL1 FIP1L1 FIS1 FKBP10 FKBP3 FKBP4 FKBP8 FLII FLNA FLNB FLNC FLYWCH2 FMR1 FSCN1 FTSJ3 FUBP1 FUBP3 FUS FXR1 FXR2 FYTTD1 G3BP1 G3BP2 G6PD GAA GADD45GIP1 GALK1 GANAB GAPDH GAPDHS GAR1 GART GATAD2A GATAD2B GATD3 GBF1 GCN1 GDI1 GDI2 GEMIN2 GEMIN4 GEMIN5 GEMIN7 GET3 GET4 GFM1 GFPT1 GGCT GGCX GID8 GIGYF2 GINS1 GIPC1 GIT1 GIT2 GLA GLO1 GLRX3 GLS GLUD1 GMDS GMPPA GMPS GNAI3 GNAS GNB1 GNL3 GOLGA3 GOLGB1 GORASP2 GPATCH4 GPHN GPI GPR180 GPRASP2 GPS1 GPX4 GPX8 GRB2 GRHPR GRIPAP1 GRPEL1 GRSF1 GRWD1 GSN GSPT1 GSTK1 GSTM1 GSTM2 GSTM3 GSTO1 GSTP1 GTF2F1 GTF2H2C GTF2I GTF2IRD2 GTF3C1 GTF3C2 GTF3C3 GTF3C4 GTF3C5 GTPBP1 GTPBP4 GTSE1 GYG1 GYS1 H1-1 H1-10 H1-2 H2AC1 H2AC21 H2AC4 H2AC7 H2AZ2 H2BC1 H2BC3 H3-4 H4C1 HACD3 HADH HADHA HADHB HAGH HARS1 HAT1 HAUS5 HAUS6 HAUS7 HAX1 HBB HCFC1 HDAC1 HDAC2 HDDC2 HDGF HDGFL2 HDHD5 HDLBP HEATR1 HEATR3 HECTD1 HELZ HEXIM1 HGH1 HGS HINT2 HK1 HLA-B HLCS HM13 HMGB1 HMGB2 HMGB3 HMGN5 HNRNPA0 HNRNPA1 HNRNPA1L2 HNRNPA2B1 HNRNPAB HNRNPC HNRNPCL3 HNRNPD HNRNPDL HNRNPF HNRNPH1 HNRNPH2 HNRNPK HNRNPM HNRNPU HNRNPUL1 HOOK3 HOXA5 HOXB6 HP1BP3 HPRT1 HSD17B10 HSD17B12 HSD17B4 HSDL2 HSP90AA1 HSP90AB1 HSPA1A HSPA1L HSPA2 HSPA4 HSPA4L HSPA5 HSPA8 HSPA9 HSPB1 HSPBP1 HSPD1 HSPE1 HSPH1 HTATSF1 HUWE1 HYOU1 HYPK IARS1 IARS2 IDE IDH1 IDH2 IDH3A IDH3B IDI1 IFT27 IGBP1 IGF2BP1 IGF2BP2 IGF2BP3 IK IKBKB IKBKG ILF2 ILF3 IMMT IMPA1 IMPDH1 IMPDH2 INA ING2 INTS11 INTS7 IPO4 IPO5 IPO7 IPO8 IPO9 IQGAP1 IQGAP2 IQSEC1 IRAK1 IRF2BP2 IRS4 ISCA2 ITGB7 ITSN1 IVD JPT1 JUN KARS1 KCNMB2 KCTD12 KDM1A KHDRBS1 KHNYN KHSRP KIF11 KIF1A KIF1B KIF2A KIF2C KIF5A KIF5B KIF5C KIF7 KIFBP KLC1 KLC2 KPNA1 KPNA2 KPNA3 KPNA4 KPNA6 KPNB1 KRI1 KRR1 KTN1 LAGE3 LAMP1 LAMTOR1 LANCL1 LAP3 LARP1 LARP1B LARP4 LARP4B LARP7 LARS1 LASP1 LBR LCP1 LDHA LDHB LEMD2 LEPR LETM1 LGMN LIMA1 LIMD1 LMAN2 LMNA LMNB1 LMNB2 LONP1 LRBA LRPPRC LRRC40 LRRC47 LRRC59 LRRFIP1 LRTM3 LSM11 LSM12 LSM2 LSM4 LSM6 LSM8 LTA4H LTV1 LUC7L LUC7L2 LUC7L3 LUZP1 LYAR LYPLA1 LYZ LZTS3 M6PR MAD1L1 MAD2L1 MAGED1 MAGED2 MAGOHB MAK16 MALT1 MANF MAP1A MAP1B MAP4 MAP7 MAP7D1 MAP7D2 MAP7D3 MAPK8IP3 MAPKAPK2 MAPRE1 MAPRE2 MARCKS MARCKSL1 MARCO MARK2 MAT2A MAT2B MATR3 MAVS MAZ MCCC1 MCCC2 MCM10 MCM2 MCM3 MCM4 MCM5 MCM6 MCM7 MCRIP1 MCRIP2 MCTS1 MDH1 MDH2 ME2 MED31 MEPCE METTL13 MEX3A MFAP1 MGME1 MGST3 MIA3 MICOS13 MIER1 MKRN2 MLEC MLF2 MMGT1 MMS19 MORF4L2 MOV10 MPG MPP1 MPST MRPL1 MRPL10 MRPL11 MRPL12 MRPL13 MRPL14 MRPL15 MRPL17 MRPL18 MRPL19 MRPL20 MRPL21 MRPL22 MRPL23 MRPL24 MRPL27 MRPL28 MRPL3 MRPL30 MRPL32 MRPL34 MRPL35 MRPL37 MRPL38 MRPL39 MRPL4 MRPL41 MRPL42 MRPL43 MRPL44 MRPL45 MRPL47 MRPL49 MRPL50 MRPL52 MRPL53 MRPL54 MRPL57 MRPL58 MRPL9 MRPS10 MRPS11 MRPS14 MRPS15 MRPS16 MRPS17 MRPS18A MRPS18B MRPS2 MRPS21 MRPS22 MRPS23 MRPS24 MRPS25 MRPS26 MRPS27 MRPS28 MRPS30 MRPS31 MRPS33 MRPS34 MRPS35 MRPS5 MRPS6 MRPS7 MRPS9 MRTO4 MSH2 MSH6 MSI1 MSI2 MSN MST1 MT-ATP8 MT-CO2 MTA1 MTA2 MTAP MTCH2 MTDH MTERF3 MTHFD1 MTHFD1L MTHFD2 MTPAP MTPN MTR MTREX MUCL1 MYBBP1A MYCBP MYG1 MYH10 MYH11 MYH14 MYH9 MYL12A MYL6 MYL6B MYO6 NAA10 NAA15 NAA50 NACA NAE1 NAMPT NANS NAP1L1 NAP1L4 NARS1 NASP NAT10 NCAPD2 NCAPH NCAPH2 NCBP1 NCBP2 NCBP3 NCKAP1 NCOA5 NDUFA10 NDUFA13 NDUFA5 NDUFA9 NDUFS1 NDUFS2 NDUFS3 NDUFS7 NDUFS8 NDUFV2 NECAP2 NEDD8 NEFM NEK9 NELFE NFX1 NGRN NHERF1 NHLRC2 NHP2 NIF3L1 NIFK NIN NIP7 NIT2 NKAP NKAPL NKRF NLE1 NLRP2 NME1 NME2 NMT1 NNT NOA1 NOC2L NOL6 NOL9 NOLC1 NONO NOP10 NOP16 NOP2 NOP53 NOP56 NOP58 NOP9 NPEPPS NPLOC4 NPM1 NPM3 NSDHL NSF NSFL1C NSMCE1 NSMCE4A NSUN2 NTMT1 NTPCR NUCB2 NUCLEOLIN NUDC NUDT1 NUDT16L1 NUDT21 NUDT5 NUFIP2 NUMA1 NUP107 NUP133 NUP153 NUP155 NUP205 NUP214 NUP35 NUP37 NUP42 NUP43 NUP50 NUP54 NUP58 NUP62 NUP93 NUP98 NUTF2 NXF1 NXN OAT OBI1 OBSL1 OGA OGDH OGT OLA1 OSGEP OTUB1 OTUD4 OXA1L OXSR1 P3H1 P4HB PA2G4 PABPC1 PABPC4 PABPC4L PACSIN2 PAICS PALD1 PAN3 PANK4 PAPOLA PARK7 PARP1 PATL1 PAWR PBDC1 PBRM1 PC PCBP1 PCBP2 PCCA PCCB PCK2 PCLO PCMT1 PCNA PCNP PCNX1 PDAP1 PDCD11 PDCD5 PDCD6 PDCD6IP PDCD7 PDCL2 PDCL3 PDHA1 PDHA2 PDHB PDIA3 PDIA4 PDIA6 PDLIM1 PDLIM5 PDLIM7 PDPR PDZD11 PEA15 PEBP1 PEF1 PES1 PEX14 PEX5 PFAS PFDN1 PFDN2 PFDN4 PFDN5 PFDN6 PFKL PFKM PFKP PFN1 PFN2 PGAM1 PGAM5 PGD PGK1 PGLS PGM1 PGP PGRMC1 PGRMC2 PHACTR4 PHAX PHB1 PHB2 PHF6 PHGDH PHLDB3 PICALM PIN1 PIN4 PIP PIP5K1A PITPNB PITRM1 PKM PKN2 PKP2 PLAA PLEC PLEKHA5 PLEKHG4 PLIN3 PLK1 PLOD1 PLOD3 PLS1 PLS3 PMPCB PNKD PNN PNP PNPT1 POLA1 POLD2 POLDIP2 POLDIP3 POLE3 POLR1C POLR1G POLR2B POLR2C POLR2E POLR2H POLRMT POM121 POP1 POP7 POTEB3 PPA1 PPA2 PPAN PPAT PPHLN1 PPIA PPIAL4A PPIB PPID PPIF PPIG PPIH PPIL4 PPM1B PPM1F PPM1G PPME1 PPP1CA PPP1CC PPP1R10 PPP1R12A PPP1R7 PPP1R8 PPP1R9B PPP2CA PPP2R1A PPP2R2A PPP4C PPP4R3A PPP5C PPP6C PPP6R1 PPP6R3 PPT1 PQBP1 PRB1 PRCC PRDX1 PRDX2 PRDX3 PRDX5 PRDX6 PREP PRKACA PRKAR1A PRKAR2A PRKCSH PRKDC PRMT1 PRMT5 PRP4K PRPF19 PRPF38A PRPF4 PRPF40A PRPF8 PRPH PRPS1 PRPS2 PRPSAP1 PRPSAP2 PRRC1 PRRC2A PRRC2B PRRC2C PRSS3 PSAT1 PSMA1 PSMA4 PSMA5 PSMA6 PSMA7 PSMB1 PSMB2 PSMC1 PSMC2 PSMC3 PSMC4 PSMC5 PSMC6 PSMD1 PSMD10 PSMD11 PSMD12 PSMD13 PSMD14 PSMD2 PSMD3 PSMD4 PSMD6 PSMD7 PSMD8 PSME1 PSME3 PSMG1 PSPC1 PTBP1 PTCD1 PTCD3 PTGES2 PTGES3 PTGR3 PTMA PTMS PTPMT1 PTPN1 PTPN23 PTPN3 PTPRF PTRH2 PUF60 PUM1 PURA PUS1 PWP1 PWP2 PYCR1 PYCR2 PYGB PYGL PYM1 QKI QPCTL QTRT1 RAB10 RAB11A RAB14 RAB1A RAB1B RAB2A RAB5A RAB5C RAB6A RAB7A RABEP1 RABGAP1 RABGEF1 RABGGTB RABL3 RACGAP1 RACK1 RAD23A RAD23B RAE1 RALGAPA2 RALY RAN RANBP1 RANBP2 RANBP3 RANBP9 RANGAP1 RAP1A RARS1 RAVER1 RBBP4 RBBP6 RBBP7 RBFOX1 RBM10 RBM12 RBM12B RBM15 RBM17 RBM22 RBM25 RBM26 RBM27 RBM28 RBM3 RBM33 RBM34 RBM39 RBM4 RBM42 RBM45 RBM4B RBM6 RBM7 RBM8A RBMS1 RBMX RBMXL1 RCC1 RCC1L RCC2 RCN1 RCN2 RDX RECQL RELA REPIN1 REPS1 RFC3 RFC4 RGP1 RHEB RING1 RIPK1 RNASEH2A RNF20 RNF40 RNGTT RNH1 RNPC3 RNPEP RNPS1 RO60 ROCK1 ROCK2 RPA1 RPA2 RPF2 RPL10 RPL10A RPL10L RPL11 RPL12 RPL13 RPL13A RPL14 RPL15 RPL17 RPL18 RPL18A RPL19 RPL21 RPL22 RPL23 RPL23A RPL24 RPL26 RPL26L1 RPL27 RPL27A RPL28 RPL29 RPL3 RPL30 RPL31 RPL32 RPL34 RPL35 RPL35A RPL36 RPL36A RPL37 RPL37A RPL38 RPL3L RPL4 RPL5 RPL6 RPL7 RPL7A RPL8 RPL9 RPLP0 RPLP1 RPLP2 RPN1 RPN2 RPP25L RPP30 RPP38 RPRD1B RPS10 RPS11 RPS12 RPS13 RPS14 RPS15 RPS15A RPS16 RPS17 RPS18 RPS19 RPS2 RPS20 RPS21 RPS23 RPS24 RPS25 RPS26 RPS27 RPS27L RPS28 RPS29 RPS3 RPS3A RPS4X RPS5 RPS6 RPS7 RPS8 RPS9 RPSA RPUSD3 RRAS2 RRBP1 RRM1 RRM2 RRM2B RRP15 RRP1B RRP9 RRS1 RSL1D1 RSL24D1 RTCB RTN3 RTN4 RTRAF RUVBL1 RUVBL2 S100A11 SACK1H SAE1 SAFB SAFB2 SAMHD1 SAP18 SAR1A SARNP SART1 SBSN SCAMP3 SCD SCFD1 SCO2 SCP2 SCRN1 SDF2L1 SDF4 SDHA SDHB SEC13 SEC16A SEC22B SEC23A SEC23IP SEC24B SEC24C SEC31A SEC61B SEPTIN6 SEPTIN7 SEPTIN8 SEPTIN9 SERBP1 SERPINB6 SERPINH1 SET SETD1A SETD2 SETD3 SETSIP SF1 SF3A1 SF3A2 SF3A3 SF3B1 SF3B2 SF3B3 SF3B4 SF3B6 SFPQ SFXN1 SFXN2 SFXN4 SGTA SH2B2 SH3BGRL SH3GL1 SHMT1 SHMT2 SKIC8 SKP1 SLBP SLC16A1 SLC1A3 SLC1A5 SLC25A1 SLC25A10 SLC25A11 SLC25A12 SLC25A13 SLC25A19 SLC25A22 SLC25A3 SLC25A4 SLC25A5 SLC25A6 SLC3A2 SLC7A5 SLIRP SLK SLTM SMARCA1 SMARCA5 SMARCB1 SMARCC1 SMARCC2 SMARCE1 SMC1A SMC2 SMC3 SMC4 SMC5 SMC6 SMCHD1 SMG6 SMN1 SMNDC1 SMU1 SNAP23 SNAP29 SND1 SNRNP200 SNRNP40 SNRNP48 SNRPA SNRPB SNRPB2 SNRPC SNRPD2 SNRPE SNRPF SNU13 SNW1 SNX12 SNX17 SNX2 SNX6 SNX9 SOD1 SON SORD SP1 SPAG9 SPART SPATS2 SPEN SPOUT1 SPTAN1 SPTB SPTBN1 SPTLC1 SQSTM1 SREK1 SRI SRM SRP14 SRP54 SRP68 SRP9 SRPK1 SRPK2 SRPRB SRRM1 SRRM2 SRRT SRSF1 SRSF10 SRSF11 SRSF2 SRSF3 SRSF5 SRSF6 SRSF7 SRSF8 SRSF9 SSB SSBP1 SSR1 SSR3 SSR4 SSRP1 ST13 STAT1 STAT3 STATH STAU1 STAU2 STIP1 STK25 STMN1 STOML2 STRAP STRBP STT3A STUB1 STXBP3 SUB1 SUCLA2 SUCLG2 SUGP2 SUGT1 SUMF2 SUMO2 SUPT16H SUPT4H1 SUPT5H SURF4 SYMPK SYNCRIP SYNE1 TAB1 TAB2 TACC3 TACO1 TAF15 TAGLN2 TALDO1 TAOK1 TARDBP TARS1 TARS3 TAX1BP3 TBC1D15 TBC1D4 TBCA TBCB TBCE TBL1XR1 TBL2 TBL3 TBR1 TCAF1 TCEA1 TCEAL4 TCERG1 TCF25 TCOF1 TCP1 TDP1 TDRD3 TECR TELO2 TENT4B TES TFAM TFG TFIP11 TFPI2 TFRC THOC1 THOC2 THOC3 THOC5 THOC6 THUMPD1 TIA1 TIMM13 TIMM17B TIMM23B TIMM29 TIMM50 TIMM8A TIMMDC1 TIPRL TJP1 TJP2 TKT TLE1 TLE3 TLN1 TMCO1 TMED10 TMED2 TMED4 TMED5 TMED9 TMEM109 TMEM165 TMEM263 TMEM33 TMOD1 TMOD2 TMOD3 TMPO TMX1 TMX3 TNPO1 TNRC6A TNRC6B TOMM20 TOMM22 TOMM34 TOMM40 TOMM70 TOP1 TOP1MT TP53 TP53BP1 TP53BP2 TPD52L2 TPI1 TPM1 TPM4 TPR TPT1 TRA2B TRAF2 TRAFD1 TRAP1 TRAPPC12 TRAPPC2L TRAPPC4 TRAPPC5 TRAPPC8 TRIM25 TRIM28 TRIM33 TRIP13 TRIR TRMT1 TRMT10C TRMT11 TRMT112 TRMT1L TRUB2 TSFM TSLIG3A TSLIG3B TTC4 TTLL12 TUBA1A TUBA1B TUBA1C TUBAL3 TUBB TUBB1 TUBB2A TUBB3 TUBB4A TUBB4B TUBB6 TUBG1 TUBGCP2 TUFM TUT7 TWF1 TWF2 TWNK TXLNA TXLNG TXN TXNDC12 TXNDC5 U2AF1 U2AF2 U2SURP UBA1 UBA2 UBA52 UBAP2 UBAP2L UBE2D2 UBE2E1 UBE2G2 UBE2I UBE2K UBE2L3 UBE2M UBE2N UBE2V1 UBE2V2 UBE3C UBL4A UBQLN1 UBR4 UBR5 UBXN1 UCHL1 UCHL3 UCHL5 UFM1 UGGT1 UNC45A UPF1 UQCR10 UQCRB UQCRC1 UQCRC2 USO1 USP10 USP14 USP15 USP39 USP42 USP5 USP7 USP9X UTP14A UTP18 UTRN VAMP2 VAPA VARS1 VASP VAT1 VBP1 VCL VCP VCPIP1 VDAC1 VDAC2 VDAC3 VIM VPS29 VPS35 VPS35L VPS8 VWA5B1 VWA8 WARS1 WASF1 WASF2 WBP11 WDCP WDHD1 WDR1 WDR12 WDR18 WDR26 WDR3 WDR33 WDR36 WDR43 WDR6 WDR77 WDR82 WNK1 WRNIP1 WTAP XAB2 XPNPEP1 XPO1 XPO5 XPO7 XPOT XRCC5 XRCC6 XRN1 XRN2 YARS1 YARS2 YBX1 YBX3 YLPM1 YME1L1 YTHDC1 YTHDC2 YTHDF1 YTHDF2 YTHDF3 YWHAB YWHAE YWHAG YWHAH YWHAQ YWHAZ YY1 ZBTB11 ZC3H11A ZC3H14 ZC3H15 ZC3H4 ZC3HAV1 ZCCHC3 ZCCHC8 ZFR ZFTRAF1 ZNF207 ZNF318 ZNF326 ZNF548 ZNF598 ZNF638 ZNF768 ZNRD2 ZRANB2 ZYX

Column: 41588_2023_1504_MOESM4_ESM.xlsx-Mutations_in_16fold_group-Hugo_Symbol
Genes (835): A2M A2ML1 AASDHPPT ABCA1 ACTR3 ACYP1 ADAM22 ADAMTS6 ADAMTS9 ADAMTSL1 ADAMTSL3 ADGRA3 AHCTF1 AIP AKAP6 AMZ2 ANGPTL4 AQR AR ARAP2 ARFGEF2 ARFRP1 ARHGAP1 ARHGAP29 ARHGAP31 ARHGAP32 ARHGEF5 ASPRV1 ATAD3A ATF4 ATF6 ATG4D ATP1B3 ATP2B4 ATXN2L AXL BAIAP2 BBS10 BBS12 BFAR BHMT2 BPNT1 C2CD3 CACNA1I CACNB1 CALCOCO2 CALD1 CAPS2 CARMIL1 CARMIL2 CARMIL3 CASZ1 CBFA2T2 CBLB CC2D2A CCAR1 CCDC141 CCDC142 CCDC47 CCDC50 CCDC92 CCIN CCL13 CCL14 CCND1 CCR6 CD300A CD34 CD58 CDC73 CDHR2 CDHR3 CDK11B CDK18 CDK6 CDKL2 CEACAM3 CENPI CERK CGREF1 CHD8 CHD9 CHEK2 CHM CHRDL1 CLU CNOT6 CNPY3 CNTNAP1 COG1 COL11A1 COL5A2 COL6A2 COLEC12 COMMD1 CPAMD8 CPZ CSNK1A1 CSRP2 CTBP1 CTSZ CUBN CUL3 CYP1B1 CYP20A1 CYP27B1 CYP2B6 CYP2S1 CYP2U1 DCBLD1 DCTN1 DCTN2 DDX20 DDX23 DDX59 DENND3 DGKE DGKZ DIAPH1 DNAH2 DOCK9 DONSON DRC11 DRG2 DSN1 DSTYK DTX4 DUSP2 DYRK1A DZIP1L EBF1 EBF2 ECT2 EEF1A2 EEPD1 EFCAB5 EFCAB6 EFCAB7 EFEMP2 EHMT1 EIF2B3 EIF3A ELAPOR1 ELAPOR2 ELP2 EMCN EML1 ENPP1 ENPP2 ENTPD4 EP400 EPDR1 EPHA2 EPS15 ERBB2 EXD2 EXOC6 EXPH5 EXT2 EYS EZH1 EZH2 EZR F12 F13A1 F2R F2RL2 F5 F8 F9 FAM184A FANCM FANK1 FAP FBLN1 FBN2 FBXL18 FBXO42 FCHO2 FRMD3 G3BP1 GCC2 GFAP GGCT GLA GLRB GLUD2 GNA12 GNAS GOLGA3 GPA33 GPAM GPATCH4 GPR173 GPR34 GPRC5C GPT GRM7 GUCY1A1 GYPE HAND2 HAPLN3 HEATR3 HEATR4 HEATR5A HELZ HEPACAM HEXB HEXD HGS HGSNAT HHATL HHIPL2 HIVEP1 HMGCLL1 HNRNPC HNRNPH2 HOXC13 HS3ST3B1 HS3ST4 HSD17B10 HSD17B4 HSF5 HSP90AB1 HSP90B1 HTR2A IER5 IFNAR1 IFT122 IKBKB IL12A IL20RA IMMT IMP3 IMPA2 IMPDH1 ING1 ING2 INPPL1 IP6K3 IQSEC2 IRAG1 IREB2 ITGA3 ITGB5 ITGB8 JCAD KCNA5 KCNH2 KCNJ12 KCNJ13 KCNJ15 KCNJ16 KCTD1 KCTD20 KCTD3 KDM4A KERA KGD4 KIAA1143 KIAA1328 KIF27 KLHL11 KLHL12 KLK14 KNTC1 KPNA3 KPNA5 KPNB1 KRABD2 KRABD3 KRIT1 KRT1 KYAT1 LAMA1 LAMC1 LATS1 LHX2 LIG1 LIG3 LILRA2 LILRB5 LIN28A LLGL2 LLPH LMAN2 LMAN2L LMBR1L LMLN LMO2 LPAR6 LPP LRP1 LRP2 LRRC15 LRRC36 LRRC37A2 LRRC4 LRRC8C LY6K LY75 MACF1 MACROD1 MACROD2 MAP3K20 MAP4 MBOAT7 MCM4 MECOM MED1 MEGF8 MOCOS MORN4 MOSPD2 MOV10 MPEG1 MPG MPHOSPH8 MPL MPV17L MRFAP1L1 MRPL1 MRPL13 MRPL16 MRPL35 MRPL37 MRPL4 MRPL45 MRPL53 MRPS14 MRPS2 MRPS22 MRPS25 MRPS35 MS4A1 MTHFD1L MTHFD2 MTHFS MTMR10 MTMR11 MTMR12 MTMR2 MTMR6 MTPAP MUC6 MUS81 MUTYH MYBPC2 MYH14 MYL12A MYO1C MYO9A NANS NAT10 NAT9 NAXD NBL1 NBPF14 NCAPG2 NCF2 NCKAP5 NDRG1 NDUFS7 NDUFV2 NDUFV3 NEFH NEFL NEK6 NELL2 NFASC NFE2L1 NFU1 NHSL1 NICN1 NIPA1 NISCH NKAP NLRC3 NLRC4 NLRC5 NLRP8 NLRX1 NME4 NME6 NOMO1 NOSTRIN NOX1 NPHP4 NR2C2 NR2C2AP NRBP1 NRIP1 NRXN1 NRXN2 NSMCE1 NSMCE4A NSUN4 NUAK2 OASL OAT OIT3 ORC1 ORC5 PABPC3 PAF1 PAK6 PALS1 PARP9 PCDHA5 PCDHGC5 PCIF1 PDE4B PDIA3 PEF1 PELI1 PHF19 PHF20 PHLDB3 PICALM PIP PLA2G7 PLBD1 PLCB4 PLCG1 PLEKHN1 PON2 PON3 PPA2 PPP4R3A PRAME PREB PRMT2 PRMT3 PRMT5 PRMT7 PRORP PRR5-ARHGAP8 PSD4 PSMD2 PSMD3 PTPRM RAB28 RAB3A RAD18 RAF1 RALBP1 RANBP17 RAP1B RAPGEF1 RAPGEF3 RAPGEF5 RAPGEF6 RAPH1 RARB RARRES1 RARS2 RASA1 RASA4 RASAL3 RASD2 RASEF RASGRF1 RASGRF2 RASGRP2 RASGRP3 RAVER2 RB1 RBBP6 RBBP8 RBBP9 RBL1 RBM10 RBM12 RBM12B RBM14 RBM15 RBM15B RBM17 RBM24 RBM26 RBM27 RBM28 RBM34 RBM39 RBM45 RBM6 RBM8A RBMS1 RBP1 RBSN RC3H2 RCC2 RCHY1 RDH11 RDX REC8 RECQL RECQL5 REEP5 RELB RELN REM1 REN REPS2 RERE RET REV3L RFC1 RFC4 RFFL RFK RFPL3 RFTN1 RFWD3 RFX3 RFX8 RGL3 RGMA RGN RGP1 RGPD3 RGPD4 RGR RGS12 RGS18 RGS6 RGS7 RGS9 RHBDF2 RHCG RHD RHOB RHOBTB3 RHOT1 RHOXF1 RIC3 RICTOR RIF1 RIMBP2 RIMS1 RIMS2 RIN2 RIN3 RINT1 RIOK1 RIPK3 RIT1 RLF RLIM RMND1 RMND5A RNASEH2A RNASEL RND1 RND3 RNF10 RNF103 RNF115 RNF123 RNF13 RNF133 RNF138 RNF139 RNF145 RNF148 RNF157 ROBO1 ROR1 RPL8 RPRD1B RPRM RPTOR RRP15 RTF1 RTKN2 RTL3 RTL9 RUFY2 SEC22A SEMA3E SERPINB9 SERPING1 SIGLEC1 SIPA1 SIX4 SLA SLC25A25 SLC25A6 SLC44A1 SLC44A2 SLC44A4 SLC45A3 SLC4A1AP SLC4A5 SLIT3 SMARCC2 SMG7 SMO SMPD3 SMPD4 SMPDL3B SMR3B SMS SMTNL1 SNED1 SNX21 SOX2 SOX30 SOX6 SOX7 SPARC SPATA6 SPDYE1 SPDYE3 SPEF2 SPEG SRCAP SRM STAMBPL1 STXBP5 TAB3 TAS2R3 TAS2R5 TBCC TBCCD1 TBCD TBX22 TBX5 TCERG1 TEAD3 TGFBR1 TGFBR3 TGM2 THADA THAP9 THOC6 TIPE1 TM4SF1 TM6SF2 TMED10 TMEM38A TNIP2 TNRC18 TOGARAM2 TOP3B TPST1 TRAFD1 TRAK2 TRAM2 TRANK1 TRAPPC1 TRAPPC3 TRAPPC4 TRPA1 TRPS1 TSLIG1 TSN TSPAN12 TSPAN14 TSPAN15 TTN TUT4 TUT7 UBA2 UBXN7 UBXN8 UNC45A UNC50 UNC5B UPRT URGCP USE1 USP1 USP37 UTP4 VAV1 VWF WBP2 WDR43 WDR59 WDR6 WHRN XPO1 XPO5 XPO6 XPOT XRCC4 YES1 YIPF6 YLPM1 YME1L1 YRDC YTHDF1 YTHDF2 YTHDF3 YWHAB YWHAZ ZAN ZAP70 ZBED4 ZBED5 ZBTB10 ZBTB16 ZBTB17 ZBTB2 ZBTB32 ZBTB33 ZBTB44 ZBTB45 ZBTB46 ZBTB49 ZBTB5 ZBTB6 ZBTB7B ZC3H11A ZC3H12A ZC3H12B ZC3H6 ZC3H7A ZC3H7B ZCCHC2 ZCCHC4 ZCWPW1 ZCWPW2 ZDBF2 ZDHHC11 ZDHHC12 ZDHHC13 ZDHHC17 ZDHHC23 ZDHHC4 ZDHHC5 ZDHHC8 ZDHHC9 ZFAND1 ZFHX3 ZFHX4 ZFP28 ZFP3 ZFP30 ZFP36 ZFP36L2 ZFP64 ZFP90 ZFP91 ZFP92 ZFX ZFYVE1 ZFYVE28 ZHX1 ZHX2 ZHX3 ZIC3 ZKSCAN1 ZKSCAN4 ZKSCAN5 ZMYM1 ZMYM3 ZMYM4 ZMYM5 ZMYND8 ZNF107 ZNF12 ZNF121 ZNF133 ZNF135 ZNF14 ZNF142 ZNF143 ZNF146 ZNF148 ZNF154 ZNF155 ZNF157 ZNF16 ZNF165 ZNF174 ZNF175 ZNF180 ZNF181 ZNF182 ZNF189 ZNF19 ZNF197 ZNF2 ZNF20 ZNF205 ZNF208 ZNF211 ZNF212 ZNF213 ZNF215 ZNF217 ZNF22 ZNF221 ZNF224 ZNF226 ZNF229 ZNF23 ZNF236 ZNF239 ZNF250 ZNF251 ZNF253 ZNF254 ZNF266 ZNF431 ZNF469 ZNF473 ZNF480 ZNF483 ZNF496 ZNF497 ZNF500 ZNF502 ZNF507 ZNF510 ZNF532 ZNF547 ZNF558 ZNF562 ZNF570 ZNF585B ZNF595 ZNF609 ZNF614 ZNF623 ZNF655 ZNF667 ZNF804B ZNF813 ZNF816 ZNF823 ZNF92 ZSCAN12
